Paper: PMC4182589
Gene lists read by software from the paper's tables and supplementary files (Rummagene). Names were converted to human gene symbols, whatever the organism studied; row order is not kept.

Column: 11239_2014_Article_1065.pdf-1-Gene_location
Genes (9): ZFHX3 NINJ2 UBR3 SELENOS ADIPOQ PRKCH PDE4D MMP3 ALOX5AP
